Paper: PMC3858652
Source: Rummagene, which extracts columns of genes from supplementary tables. Genes are given as human symbols even where the study used another organism, and not in the table's order.

Column: fphys-04-00357.nxml--TaqMan_Gene_expression_assays
Caption: Analysis of transcripts were performed with GenAmp 7700 sequence detection system (AB) using **1**  TaqMan gene expression assays ID of amplifications for real time qPCRDSPPNF-MNestinGFAPOCPLP1Tub3HPRT
Genes (6): DSPP HPRT1 PLP1 GFAP NEFM BGLAP
